Gene lists read by software from the paper's tables and supplementary files (Rummagene). Names were converted to human gene symbols, whatever the organism studied; row order is not kept.

Genes (2437): PAQR6, GPR15LG, GPRC5A, PTRH2, PIK3R1, SPC24, PSAT1, ZNF556, FOXE1, LIMS2, FERMT2, HMOX1, NFKBIZ, PBX1, RSKR, JMJD6, SYNE3, TMEM140, B3GNT7, IFNGR2, OSR1, TFAP2A, FAM171B, CD14, IL24, KCNE4, PI3, FGF2, MYO3B, SLC2A3, SLC9A9, GPC3, CCDC134, PDE7B, IZUMO1, RADX, CTPS1, DNAH1, SMCO2, SPARC, EDAR, EEPD1, CHI3L1, SAMD12, KPRP, PLEKHH3, GRB7, PPFIA4, RAPH1, SLX4IP, TMCC3, GLI1, TFPI2, CBR3, CKB, MCC, PROC, AKT3, SMIM10, MBP, DLG3, PHACTR3, CDK5R1, FRY, TYMS, DMRTA1, CFLAR, CTNNAL1, CDCA8, KLHDC7B, KLRC2, SMPDL3A, CCDC8, SMIM14, LRAT, TICAM1, BMP7, ARSL, DNAH6, PLK2, SPSB2, NFASC, CSRP1, NPL, SLITRK1, IDI1, OSBP2, PMEPA1, NLRC4, RBBP8NL, MSX1, SLC46A3, NLRC3, CDH10, MAP7D2, SLC34A2, SLC28A3, TSC22D3, SNX10, ETFBKMT, SYNC, CLDN7, PRNP, DAPK1, PDK3, TM6SF1, PIWIL2, ZEB2, SKA2, CNFN, CACHD1, IYD, ARRDC2, TIMP1, HS3ST2, PLEKHM3, PRIM1, RIN1, ZNF724, ATAD3C, PDK2, CLU, MCM5, TUFT1, MLLT11, PGLYRP3, BAHCC1, SEMA3A, SCN2A, SEPSECS, TAS2R5, OBSL1, DNAJB9, RGL1, PPP1R1B, ZBTB10, EFNB3, GEMIN4, LHFPL2, DUSP1, PKNOX2, SPRED2, NET1, SLCO4A1, TMED5, CCSER1, MKI67, PCYT1B, GJA5, IL19, CERKL, RASGEF1B, DNAH3, VKORC1, NLGN4X, FIRRM, ANK1, ERFE, NIPAL1, ST6GALNAC3, PHTF2, GPR146, NKX2-1, WDHD1, CCNB2, CROT, PDXP, HSF4, FLNB, ZHX3, TMEM45B, AURKA, VNN1, AOC3, VWA3B, TRERF1, DOCK8, DMBT1, AXIN2, BTC, PAX8, FGF1, SPON2, SLC25A48, LAMP3, ARG2, SLC20A2, ANKRD37, FSIP1, ZNF763, KLRC1, MKX, FFAR2, CDC6, MDFI, BEX2, CCDC106, APH1B, IL4R, SLC27A2, GINS4, AFG2B, FIGN, CTXN1, N4BP3, FOS, ARID3B, NKPD1, CXCL11, FBXO5, UAP1, GOLGA8A, KLF6, KRCC1, ARHGAP40, TNFRSF25, LOC400499, SERPINB1, RORA, SACS, ARHGAP6, CCDC180, ATP8B4, CHST9, CBFA2T3, TOP2A, CHST2, ANKUB1, MAMDC2, TNS2, CYP39A1, ZNF736, FGD2, TNS1, TCF4, CCIN, SGK1, RHOBTB3, CDKL2, TMEM74B, NHLH2, ZNF385B, PITPNM2, VASH1, DDIT3, FAABTP, RRM2, FYB1, DOK7, ZNF367, FOXN2, CDH11, SRFBP1, GIPC2, MACC1, FAXDC2, CCDC190, LIAT1, NDC80, SMAD9, NR4A1, CAPN5, FANCM, RHCG, EGLN3, SUOX, MEIOSIN, EME1, MED12L, ITGB6, KLHDC8B, NAB2, SATL1, SLC5A1, RAMACL, TRIM65, TMPRSS11D, CEP120, NDUFA13, RASIP1, CLDN4, NECTIN1, FAM227A, LIPK, ZFHX2, BRINP1, B4GALNT2, NEURL1, AGAP2, FGF13, TCIM, CBLN3, SLC35A5, PRR15, IL31RA, KIF16B, BTN3A3, WNT5A, KRT7, NRG4, TUBB6, ICAM5, TACC3, GADD45B, ATF7IP2, BRCA2, ZNF671, LAMB3, H4C15, NLRP3, CXCL10, KLHL32, ELK3, DNA2, TMEM47, LMO7, ZBTB46, TLR3, ZNF90, KLF8, PLCD4, TPM4, CDON, PCLAF, MYO15B, NCAPG2, VANGL2, DUSP4, IL36G, BCL6, KCNJ1, CEP170, CCNL2, CXCL3, GALNT3, DCUN1D3, SDCBP2, TFEB, UTP20, WNT4, MALT1, LMO1, CDC25A, ZFP36L2, CCDC69, ACVR1C, ZNF69, ELAVL2, MAFG, FCMR, METTL27, FAM161A, ARSI, H2BC7, ARHGEF19, ABHD16B, RHOU, NRGN, BCHE, SMAD6, SSBP3, NPM2, BHLHA15, SELPLG, GLRX, ACSL3, BHLHE40, PTPRE, KLHL3, KRT18, ARFGEF3, ADAMTS1, KLRD1, OSCP1, ZDHHC18, RAD51AP1, H3C6, HCAR3, ZFP37, KLF16, HCAR2, PCDH10, HMGN3, TRMT2B, PLCE1, ARHGEF26, TNFAIP2, RRS1, C17orf113, AASS, TERT, DEPP1, SRPRA, ERMAP, LAYN, TXNRD1, NAV3, EID2B, CASTOR2, S1PR5, PPM1E, BBS4, GHR, ENPP5, EFCAB11, TESK1, AGBL2, SLC47A2, VILL, MFNG, GPR157, PTPRD, DSCAM, DZIP1, ZNF730, AKR1D1, CLMP, EDDM13, GRHL1, TMEM114, BCL3, SAMD4A, WNT10A, CALHM2, EPB41L4A, ABHD5, CSF1R, SPRY3, DLX5, LPIN1, ATP23, MYBBP1A, LNP1, CHSY3, ING2, PALLD, ORC6, SIAH2, FZD4, RAB43, PHLDB2, MCM4, ZNF608, CCDC88B, FAM3D, HSFX1, PLEKHF2, PAPLN, PUM3, S100P, KLHDC9, NPDC1, CFAP74, ZNF233, GRAMD1C, EPHA7, PLPP4, MCTP1, CYYR1, RASA2, GDA, RNF43, RNF207, RELT, KIAA0040, CAMKK1, FAM3C, PID1, SYT16, ANKRD22, IP6K3, REXO5, GINS1, IDH1, MVK, CCHCR1, CH25H, EPGN, BCL2, STC2, APOBEC3A, B4GALNT3, SBSN, SYCP3, TK1, PPP1R3B, MTRR, EPOR, UHRF1, XRCC2, MYCL, SH2D4A, TSPAN7, ID4, NT5DC3, TNNT2, OSGIN1, MYBL2, RGS17, TRAF3IP3, YPEL2, RAB33A, PAIP2B, RFC3, EGR3, NCKAP5L, OXCT1, CARD9, PLA2G4E, SEMA3F, BCO2, OIP5, HPCAL1, FOXN1, NEIL3, SLC2A12, KLK13, CAPRIN2, BARX2, PLB1, TRIB1, GASK1B, POLQ, CCN1, FAM124A, ARHGAP4, DAGLA, EPHA4, DIAPH3, GRAMD2A, F3, ARHGEF2, BCL11B, TTLL7, RGS3, PLSCR4, PYCR1, SYN3, SLC43A1, CBR4, AQP10, MT2A, ZNF732, DDAH1, CCNE2, NEK2, RETREG1, CHEK1, RIBC2, SERPINC1, NATD1, SOCS1, TBL1X, POLR1G, DUSP9, SLC20A1, TTLL11, ERCC6L, SLIT2, MDH1B, YJEFN3, RACGAP1, MOAP1, PROX1, UPK3B, PDGFB, GREB1, CCN2, GUCY1A1, SLC7A2, ADAM19, RBM43, KDM7A, PIK3R3, CBR1, SCN3B, PYHIN1, OPLAH, PIK3IP1, PARPBP, SHROOM4, TONSL, NPR3, ARHGEF9, RTL5, INPP4B, KIF22, ZNF440, ZSWIM4, C14orf39, AMTN, COL3A1, ETV4, NRARP, DSC1, TMEM41A, MOB3B, PRDM1, PDK1, NOP2, KCNC4, TFCP2L1, PPP1R15A, NRP1, ADD3, EGFL6, CIT, ASPA, RFX2, SAA2, GTSE1, CHADL, ASPRV1, LCA5, GABPB1, ZNF780B, CDCA3, ZC3HAV1L, PLXNA3, RIBC1, SLC4A4, DAPP1, PLA2G7, DLK2, LRRIQ3, SPRY4, CXCL8, EFCAB13, DHFR, MGLL, ABI3BP, PCYOX1L, CENPE, ZNF385A, ST3GAL4, DISP2, MTHFD1L, CCDC86, ACP7, FOXF2, CDC7, ANO2, SLC7A7, STOML1, NKD1, PRKACB, SLC8B1, APCDD1L, C1orf226, COX16, PCDH9, IQSEC1, GABARAPL1, DUSP19, HOXC13, SPMIP4, STX19, CDNF, EIF4A1, CCDC136, IL13RA2, CCDC40, NME2, FAM111A, NCAPH, MOCOS, IL18BP, FLI1, ARL14, NLRP1, MREG, KRT86, TMEM135, CHN1, CENPI, ETV7, HOXB13, SLC16A14, CRYAB, GDF15, IL36A, KCND1, DPY19L2, ORAI3, DHRS9, KCNJ5, LCP1, NOG, ENTPD3, TSKU, MNS1, EMP1, GPR137C, TMEM229B, NBPF1, HSD17B6, BEST4, CLDN8, H2BC21, CRNN, LUZP1, SH3TC1, ZNF618, USP51, ETAA1, RASL11B, MARCHF1, GNMT, IRS2, MCM6, FOXD4, PILRB, RNF223, APOL3, CEACAM5, CXCL16, PDGFD, URB2, ZNF540, DHCR24, SLC45A4, NFYA, FBXW7, VCL, UBE2T, RUMY3, FRMPD1, STON2, GOLGA8B, HOXB9, FBXO32, ERICH5, RAI14, TMEM52, PPRC1, KIF17, FMNL1, CENPP, HDAC9, SCARA5, EIF5A2, GJB2, PI4K2B, TNIP3, SCYL3, TRIM35, IFFO2, INAFM1, LAMB4, XBP1, COL5A2, PANX1, EDN1, KANK1, SQLE, ARL15, NFE2, ATAD3B, GADD45A, TMEM107, RTL9, KCNQ5, CREB5, RAB9B, TRAF5, KIF3C, ACADL, VGLL3, FAM156B, CDH4, PSRC1, C1orf198, PKMYT1, MSMO1, CAT, SESN3, ASS1, TRIM55, VSNL1, FADS2, POLA2, CNTNAP1, TMEM50B, TGFB2, ANGPTL4, KDM3A, PTPN12, GGH, BEGAIN, ZNF682, SSUH2, S100A4, EAF2, TMEM200A, ASF1B, IGFBPL1, IZUMO4, MPP2, CYFIP2, PLK3, MMP2, CTU1, CACNA2D3, NAV1, DNAJB1, AKR1C2, ST8SIA1, FBN1, TP53AIP1, ADAMTS3, G0S2, GRAMD2B, HTR1B, PDE6A, SPDEF, HMGB3, ZNF396, DYNC1I1, SLC40A1, TREX2, NKX2-5, PLK1, EBP, TSPAN18, KIF24, KRTCAP2, ONECUT3, FZD2, ATP13A4, RRM1, GRTP1, REV3L, GEN1, GJB6, DOP1A, AKAP17A, PTP4A1, DBNDD2, SPRY1, CEACAM6, NR3C2, AMDHD1, SPC25, NPAS2, DPF1, SPRR2E, KLK6, ETS1, MNT, CKAP2, DBT, SPRR2B, TMT1A, TIAM1, IRAK1BP1, SH2B2, ADAM8, ENDOU, PRR15L, TREM2, FBXL7, VSIG10, HEXIM2, FA2H, RAG1, TTBK2, HSD17B7, ARHGAP33, LRFN1, PAMR1, CYP1A1, PRXL2A, SLC16A12, ISL1, EPHA2, FANCB, MRPS17, COXFA4L2, DNAJC12, TROAP, BARD1, GABRA2, MAF, THBD, DCDC2, TRIML2, ZNF23, CMTM7, FHOD1, VIP, BDH2, RAD54B, PDE4D, HILPDA, FBXO27, NR4A2, INSIG1, RAB26, SYNM, RGS14, CTNNA3, ADGRG2, CEP97, UAP1L1, PTGFR, IL20RB, WDR97, GPX2, EXO1, DDR2, FAM168A, PDE1A, TJP1, FGF5, PPP1R3G, SLC23A3, EGLN1, NUDT4B, DHPS, CSNK1E, ACTA1, CEMIP, TLNRD1, SH3KBP1, AP5B1, MYRF, MARCHF8, EVI2B, SPATA2L, PDE4B, CYP3A4, CAPS2, FER1L6, IRF6, MITF, LDAH, PDK4, ZNF143, KREMEN2, HMMR, CENPV, MAP2K6, CRYBG1, ARHGEF35, BTG2, MAMLD1, ZNF552, ABLIM2, HR, PTTG1, LHX6, SERPINB4, PTGER4, GADD45G, STIL, CDK1, CHST4, ATP2C2, ITGB3BP, WDR62, KBTBD3, IL6, DDX21, DNAJC18, ADH7, PLIN2, IL12A, GALNT15, CCP110, RNF24, PRAG1, ITGA1, BAALC, GFPT2, RGMA, FAM107B, MAMDC4, TP63, S100A3, STOX2, KRT6B, KRT80, DNMT1, LOC124904411, OLFML3, AGO2, ASXL3, GAL3ST4, TNFRSF10D, DHTKD1, ZNF296, HADH, NMRK1, CDKN2C, STRADA, FAM167A, SCN2B, MICAL2, IL36RN, SLC19A3, PDZD7, CDC42BPG, NOXO1, PDF, FZD8, MYLIP, ECM1, ODAD2, PPM1D, ZNF491, EFS, PLK4, PNPLA3, RAB7B, FRRS1, LGALS9C, SYT15B, SGO1, CDT1, PAQR7, RBM20, SULT1A3, CNPY4, BICDL2, MYO10, HSPA6, GRIA3, WDR76, TSLP, MIMS1, AOC1, SLC22A5, CRACDL, CPEB3, MINDY1, SPMIP6, NREP, LRRC8A, CFAP418, LGR4, ZNF214, NAT14, LYN, FOXM1, VWF, XPC, ABCC3, FAM110C, TICRR, UBASH3B, VGLL1, SOX4, DAPK3, PPP2R5B, TMEM37, KHDRBS3, MAP3K9, RIDA, H3-7, HNRNPL, ZNF215, LOC102724560, PHF7, MRAP2, NAT2, INHBB, ETV5, P2RX6, PNMA8A, SQOR, RSPH1, ZSCAN31, USP36, PRMT8, PPP1R9A, CXCL17, EPS8L1, ARMH4, CRCT1, EHHADH, PCK2, PRIMPOL, SLITRK5, OVOL1, CALML6, TENT5C, CTSV, FZD7, IHO1, TLR6, TIGD3, SMIM10L1, PCSK9, MGAT5B, SLC25A32, CCNA1, DDX47, HS6ST1, PDCD1LG2, RBL1, ANKRD2, RHBDL2, LGI4, TTC23, BAG3, USP2, C11orf91, H2AC15, PPARGC1A, TIMCC, SKIDA1, RTN4RL1, RAB11FIP1, SMO, DDIAS, FRMD5, PSAPL1, MPP3, IRAK2, ZNF19, CKAP2L, OLFML2A, DNAH11, ATOSA, TXLNB, B4GALT4, TNFAIP3, PTN, TP53INP1, MEP1A, PLEKHA7, EIF4EBP1, ZNF76, BUB1B, SNTB1, FAM117A, ISL2, BBOX1, GMPR, LXN, PPARG, H2BC5, CBARP, FGD4, RIPOR3, HOGA1, RAD51, PLXNC1, SPAG5, CENPK, ZNF429, ADAM21, GRB10, ENPP1, ALKBH6, EDN2, MATN2, CILK1, NCAPG, SLC8A1, SEMA7A, GPSM2, GNG5, CYP26B1, RMI1, AURKB, COL2A1, NTN4, LAT, KRABD2, NRCAM, CDK19, PRR16, TPRG1, SLC24A4, SUFU, NTRK2, SOX12, PCDH1, SMC2, PLEKHG2, TOR4A, RRP12, CEP68, EREG, RNF128, EYA1, C15orf62, NUDT6, BEND3, LY6D, CEMIP2, MEGF6, SHMT1, KRT14, ZNF467, HOXA10, FANCE, ANXA10, DEPDC1, SLC6A14, PRR11, ZNF30, CLDN1, KDM6A, CDC45, CDHR4, TMEM100, RAB3IL1, SFXN5, ZNF655, ENO2, SHC4, SLC38A4, LIPH, MSGN1, RGS20, RBBP8, IGFL2, CLEC7A, ST18, FUT3, EEF1AKMT4, CES3, CPAMD8, PSIP1, KIF14, REEP2, ATAD2, KCNK5, IVD, ARHGAP28, TPX2, OAS1, JAG2, TCEANC2, SNRNP25, ZNF658, TAGLN, SLC46A1, HIVEP1, EPHA3, CCR3, ENTPD2, OTOP3, EZH2, DHX34, HOXC6, ARL4D, STX11, LGALS7B, ZNF707, HELLS, ACKR3, NYNRIN, PGF, CD74, E2F1, PBK, PANK1, TACSTD2, MYLK4, ZNF425, PUS1, RUMY2, DDR1, BTBD19, AK7, MOCS1, ADAMTS9, TCEAL1, PLEKHO1, FMO5, CD36, OPCML, WTIP, ERICH2, PCDH7, MMS22L, BTN3A2, KANTR, ZNF630, CD248, KCNAB1, LFNG, NAMPT, HAP1, SMOX, MAP3K8, FDPS, MASTL, EPHB3, LRFN2, DUOXA2, PHTF1, ZC4H2, PTGS2, MAL, TIMELESS, MAN1A1, SPRR2G, MMAB, EMP2, SERPINB3, FAT2, SHOX2, AKR1C1, DEPDC7, H2AC6, FAM184A, ZCCHC24, TSPAN5, CALML3, MYBL1, DNAJA1, SGO2, MLKL, CHRM3, THBS1, PLAC8, GRM4, NRP2, ZNF331, DCP1B, KIF20B, ITGA2, HSD11B1, PLEKHG3, PGPEP1, SP110, DRC11, FGD3, CENPW, TBC1D3K, EPPK1, PRRG4, FAM13C, CUTA, OR7C1, IL6R, LGALSL, RAD51AP2, HELZ2, SP6, ANO8, YPEL4, ADM, GLS, PPM1J, DEPDC4, RBM12, C11orf24, SULF1, PLEKHG1, OR7A5, TMEM139, REL, TMEM217, ZFP14, CEP126, DUSP8, SOWAHB, TNFRSF10A, WIPF1, MCFD2, KCTD16, PTPN4, TMPRSS11B, DHRS13, PCNA, MFSD12, BCL2A1, GARS1, CAVIN3, OAF, MAT2A, SELENBP1, PIK3C2B, HTR1D, RNF222, FOSL1, CLDN16, RAD54L, PIM1, CLDN15, S1PR3, PPP2R2A, CNTLN, ILDR2, DNMT3B, FDFT1, GPAT3, EYS, DBI, MAFK, NFATC4, CACNB2, PHF21A, BMF, GABRE, LRRK2, SHOC1, PCP4L1, RELN, LRRC37A2, PNPO, SULT1E1, TCP11L1, PDLIM5, IGFBP5, EHD4, CDR2L, FMO4, GCH1, KLHL13, CDA, ZNF793, MAD2L1, CDK18, BBS1, TMPRSS11E, MELK, GJB4, GATA3, SPRR2A, TBC1D8, CXCL2, KLK7, CCDC3, TANC2, MRTFA, TNFRSF19, DUSP5, CENPA, SLC12A7, FCRLA, NSF, OSMR, GDPD1, MYADM, FGFR2, SH3RF3, UCP2, SSBP2, SIM2, EXT1, LRRC4, ZNRF2, SEMA6A, CD86, CPNE7, C4orf54, WWTR1, NUDT18, ABCG2, CYP1B1, ACACB, FOXP2, FAT3, CLMN, RHOH, C17orf67, ARHGAP20, TNFRSF9, TMPRSS4, STX1A, EPB41L4B, OSBPL7, ATP6V0E2, SLC25A33, ADAMTS14, RARG, IDUA, ILDR1, SPHK1, ANO7, LIF, CWH43, FOXL2, B4GAT1, CCDC80, TMEM14A, SGSM3, C9orf72, ANLN, HHIPL1, CASQ2, KLHL17, C1orf74, KNL1, HSPA1B, ERG28, CEACAM1, MARS1, ALDH3A1, DZIP3, POLA1, NPTXR, SULT2B1, ZNF469, SHCBP1, FANCI, ZNF462, ATP6V1C2, USH1G, ADAM22, FSTL4, TGFA, CDCP1, PLXNA2, CSRNP3, RTKN2, NFATC2, ANXA13, LSP1, SCN4B, CDKL5, ARHGEF39, MCM10, MDM2, PRUNE2, EDARADD, LIPT2, RIGI, KIF5C, ICOSLG, CYP2W1, MTFR2, PRPF31, MXD4, MVD, GMNC, CRLS1, CDR2, ABHD4, SACK1E, ELOVL6, PABPC1L, CCN5, PHLPP2, STAR, RASSF6, PALM2AKAP2, NABP1, ATP2B4, SALL2, MYOT, GBP6, CAPN6, LUZP2, MMP3, CSKMT, CDC20, ITPR2, FUT6, EGR1, DLGAP1, FOXA1, RASD1, PCSK1, REC8, PIEZO1, SSX2IP, TRAIP, C1orf56, FAM47E, CAPN14, EPB41L5, UNC80, ADAMTS15, GPR19, DNM1, CSPG4, TGM2, C1orf21, STEAP4, IRX5, CD276, H2BC9, NPTX1, FOXD1, CERS6, SLC9A7, H3C12, ESR1, PRTFDC1, MECOM, CXCL14, RUMY4, BMP6, BRICD5, SNCA, SYNJ2, FHL1, CPA5, KRT75, CCDC28B, DENND3, CYP2C8, NIPAL3, CNTRL, ALDH3B1, MESP2, GLIS3, C5AR2, CFHR3, SERPINB9, ZBTB7C, KIF4A, TGIF2, LYRM9, FAM120C, KIF21B, ADAMTS6, SOX9, SLC7A8, WNK2, ERBB4, PSG4, CR1, TMCC2, REP15, BTBD8, POLE2, SEMA6D, RAB3A, ZNF483, PHGDH, ZNF488, TBC1D19, LIFR, POLH, NR2C2AP, CENPH, CENPO, FBLN2, HSH2D, TDRD9, MAP3K12, PDE9A, PER1, TF, CITED4, DSG1, TRO, E2F8, ANGPT1, ALDOC, TRAM1L1, DYNC2H1, ACSL6, PLAAT2, HMGN5, KIF2C, ZNF841, RPA3, ZNF594, SLFN11, NAA80, IQSEC2, MAB21L4, CSF3, TRANK1, FERMT3, IL33, C5orf34, RHOB, NRG1, ACSM1, HAUS7, CCNB1, RCBTB2, CHD5, RHPN2, KRT15, RPS6KA5, ASB9, GCSAM, NFKBID, ZNF600, EPN3, HMGA2, DENND2C, TLL1, STK38L, CENPM, H2BC18, TIMP2, TRPS1, BTN2A2, FHL2, HOXD4, SLC22A4, PTPRJ, TESK2, RDH16, HAS3, PXT1, GSTA4, MCAM, C21orf58, KITLG, PNO1, HIF3A, FANCA, HLA-DQB1, TBC1D9, GEMIN5, ALDH1A1, TLR5, ITGB3, CA14, RAB30, MCM2, RIPK4, ABHD10, MYO1E, NT5E, SLC13A3, HBEGF, GDF6, FST, CNTNAP2, SESN1, PXMP4, CCNA2, ALDH1A3, KLHL5, DOCK10, HSPA8, CA3, DNM3, KIT, C5, ABAT, CAMK4, C8orf48, TP53BP2, ZNF385D, IPMK, UPP1, EFHC2, GULP1, HMGCR, SERPINB2, DRP2, NPAS3, ISM1, CROCC, DOCK6, DAPL1, PLAUR, VEGFA, NIBAN2, C3orf18, DHRS2, ELAPOR1, EHF, TGM4, CIART, SLC29A4, ELOVL3, MAST4, ATOH8, CMKLR2, SPRR2D, EML5, ANXA6, TWIST1, SOD3, DNAJA4, DTL, KIF20A, ENC1, SPTLC3, PPP2R2B, INCENP, MARCHF9, GBP1, ZNF681, NICOL1, CDKN3, JMY, VWDE, ICAM1, SIK3, KCNAB3, ZGRF1, LSM14A, TPCN1, CYP4B1, IFI44L, LOC102724428, SVEP1, HSPA5, ZNF438, SHROOM3, OSCAR, FOXC1, ARAP1, KAT14, MAN2C1, ARHGAP25, MID2, NUF2, APOA1, GBP5, SOX2, PANK4, NDRG1, RNF122, CDCA5, AGAP6, SESN2, NTNG1, CLEC18B, FNDC11, RIMS4, MKRN2OS, DIO2, HMGB2, SLC25A42, BLM, AKNAD1, ZBTB16, AMOT, COL10A1, MTHFR, BCAR3, EHD1, CCSAP, TCF7L1, AKAP12, INKA2, SRF, LZTS1, STBD1, MUS81, DMGDH, PDCD4, SH2D3C, TYMP, EFNA3, NGB, STAMBPL1, ESPL1, C1orf116, ASPM, LRP11, LBH, HFE, IMPG2, VMP1, GRPEL1, KIFC3, STMN1, SMARCA1, KLF9, NFE2L3, GRHL3, THAP10, ACER2, GMNN, CHST15, SOX30, DEPDC1B, RPS25, RNF144B, MKKS, LRRC45, FLRT2, CCL20, HSPH1, ADM2, MT1F, CHD9NB, C11orf87, IL17RE, TLR4, VARS1, POU2AF1, ELAC1, CLDN23, CDC42EP1, EVI5L, ARMCX1, GCHFR, KCNQ3, TINF2, H2BC6, AQP3, RGPD6, ERRFI1, GLUL, PLCL2, SPRED3, PRDM8, ZNF362, CTIF, NEFL, WSCD2, DLX4, KLK10, FABP4, FAM111B, MRPL38, RRBP1, NECTIN2, RELB, TMEM63C, PDE7A, HAUS1, PCSK5, MAFB, CALCRL, KIF11, REEP6, PDCD6, C10orf143, ARHGEF5, GABRB3, CCDC7, RAP2B, FETUB, PSTPIP1, PAPPA2, KCNB1, CEACAM7, ARL6IP5, IKZF2, SRXN1, ALDH1B1, CDKL3, CDCA2, JADE1, CYP4F3, H3C10, PSG5, PRDM11, PLEKHA8, SCNN1G, SERPINB13, MARF1, APLN, SDR16C5, PLAC1, SYNE2, TRIM6, SLA, ACTRT3, HYLS1, ZNF563, ASB5, BAG2, SLC25A25, POC1A, CDCA7, C21orf91, GLB1L3, NR4A3, KAT2B, SAMHD1, ITGA4, NDRG4, ECT2, TTC9, TP73, GNB1L, KCNJ14, GPRIN3, FIBIN, FAM117B, PAG1, MAP10, CSGALNACT1, GJC2, CBLC, KIAA0513, NKX2-8, RRP1, CLDN17, GATA2, ZG16, ABHD11, MAGI3, TIMP4, SULT1A2, JPH2, HJURP, DMC1, DNAI3, CEP55, OGT, DUOX2, ZNF774, CFAP92, CYRIA, CA9, DENND2B, CPED1, WNK4, ARHGAP26, POLR2M, EDIL3, KRT1, POGLUT3, SC5D, DUSP6, TRIM47, CHP2, TMEM240, MACROD1, PICALM, BCAT1, ORC1, SNCG, B4GALT5, GJB3, ADGRB2, SULT1A1, S1PR4, ST3GAL5, B3GNT3, ACAT2, MX2, SLC34A1, PLA2G4C, CABYR, LPAR6, ZNF692, PLAU, BACH2, GBA1, GALM, MFAP5, BIRC5, EVPLL, TRIM36, NCCRP1, SAA1, PCDH18, ZGPAT, PGBD5, GSAP, PACC1, TRIP13, CD4, H4C5, SLC9A2, F2RL1, CDH7, KATNAL1, INPP5E, CPLANE2, KIF15, ASNS, EDNRA, LRP3, CISH, SMC4, ZKSCAN1, SPNS1, CIITA, EPHA5, DHCR7, TIPE1, PODNL1, LYPD6, OTUD1, COXFA4L3, KRT78, HIC1, MIDN, VAV3, GAS2L3, H2AC8, PABIR3, SHISA2, FAM151A, UBE2C, ZNF843, C10orf67, FANCD2, ZNF750, BRCA1, NOCT, TMEM204, HAUS8, IRS1, DLGAP5, IL33R, H4C8, MRGPRF, TMEM79, SOX6, RIMBP3, RUMY1, SEMA6B, RET, CBLB, TFF3, ZNF726, CFAP119, MLIP, RYR2, HDAC4, CPT2, WNT3A, MAL2, METTL1, RECQL4, C2orf66, SCD, MALL, SPRED1, SKP2, CYP2S1, H2BC11, CXXC4, PDIA5, HMGCS1, FOXP4, CDKN1C, CDK5, ABCB9, LRRC49, MFHAS1, TPM2, HK2, DLEU7, PLA2G4F, CPNE2, GIMAP2, TMEM156, TTK, DPF3, NAPEPLD, NPNT, FOXO1, GSE1, KIFC2, CLEC18C, PLCXD2, OLAH, UBALD1, CENPF, AMH, PIMREG, IFIT5, S100A2, STIM2, TNFSF11, LINGO2, FSBP, CADM1, CGAS, KIAA1614, CILP2, MCMDC2, ZNF674, IL1B, IER5, KRT81, CCDC154, TGM1, ZNF281, ZEB1, KLHL4, RND3, PAK5, CPVL, CDK5RAP3, CGN, MYB, FRMD4A, CYBRD1, BBC3, DDX11, TTLL3, ABCA1, SNRPA, GGT6, VSIG1, ZNF157, HACD4, C8orf58, GFPT1, KRT2, NAP1L3, SHROOM1, LYAR, CDC25C, CCNJ, MARVELD2, LSM11, GAS1, TLR2, GPT, CD7, NIBAN1, LPAR5, AIF1L, TUBA1A, JDP2, SLC35E4, C2orf15, KCNG1, CHAC1, C18orf54, ANK2, TSPAN10, LSS, MEIS3, WNT9A, QSOX1, PIF1, PDLIM2, POTEE, SIDT1, CCDC121, SPTBN4, PKP2, CPA4, GDF11, SRRM3, FBXL18, SLC26A9, FGFR3, CBS, CENPU, GNAO1, KLHL38, SLC10A6, SNPH, MXRA5, VPS11, C3orf52, INHBA, SPEN, SPTBN5, H4C3, KRT34, IL2RB, GPRIN2, BCL11A, PTPN6, GALNT12, RNF152, ROBO3, ARL11, TEC, KNTC1, RASEF, PCDHGB6, ITGA5, SEMA5A, REEP1, ZMYND15, RUNX1T1, C11orf71, VIT, PTK2B, PBDC1, PTPRK, DGKI, NAP1L2, SACK1D, ATF7IP, TMEM144, BEND7, RPS6KA2, LMNB1, POFUT4, MCM7, GLP2R, HSD17B2, PHYHIP, STARD4, LDHD, ANOS1, TCF19, RASSF3, FILIP1L, PAQR5, ESCO2, NTSR1, PUS7, TLE6, CLGN, IRF1, GCNT3, CAPNS2, KRT76, KLK14, GPX8, IRAG2, SAMD13, PGGHG, SPSB4, ATP8B3, SSH2, FADS1, ANKRD35, UGT2B17, ZNF554, STK33, GBA2, IGFBP2, RFLNB, VCAN, ZMYM3, ADGRF4, TJP2, SLC6A9, SMOC1, FHL3, BDKRB1, OCLN, FKBP14, ARRDC4, H2AC11, ZWINT, ANTXR2, CD274, KIF18A, TMEM238, PRR5, RUNX2, OVOL2, CARD10, THEMIS2, ABHD14A, SIRT4, ALAD, TRIB3, KRT19, C4orf33, RNF149, PLEKHN1, TCEAL3, NPIPA5, DSCC1, LRRCC1, RAB11FIP4, CEBPA, CLSPN, TMEM51, AGMO, ALDH7A1, CDHR1, OGDHL, DBP, MYZAP, PRSS53, ATAD5, H2BC8, ATG101, SPOCD1, PARN, MOXD1, KIF18B, FIBCD1, LY6E, MAP3K1, PCDH15, SEMA3E, BCL2L1, BUB1, TMEM158, CYP2U1, IRF2BP2, NWD1, NID1, DLG5, EIF1, NSD2, RAPGEFL1, FBXO43, SCARA3, ETFB, SYTL4, RIPOR2, PHKG1, ACOXL, SKA3, CARF, LGI2, MAFF, CIDEB, ANP32E, SELENOP, CLCF1, FLRT3, NPIPA1, ETV6, CADM2, HVCN1, TMEM255A, CENPS, FRG1, SLC2A5, CASP10, ARL4A, LIME1, MPP1, SHB, SLC52A1, DNASE1L3, ANKRD65, ST3GAL1, TBX1, METRNL, CPNE5, HROB, IQGAP3, C1QTNF2, KCTD15, SOSTDC1, LRRTM2, ECHDC3, ALDH1L2, ANO9, GINS2, ARRDC3, PAK3, HLF, TRIM16, IL1RN, HS3ST1, HEY1, DOCK3, COL22A1, KLRG2, TEDC2, MMP13, GPC5, RMI2
Column: 41467_2024_49637_MOESM5_ESM.xlsx-Hour3_vs_Uninfected_de_genes_an-Supplementary_Table_2_Differentially_expressed_host_genes_after_3_hours_of_infection_FDR_0_01_LFC_1_0

Paper: PMC11190229 (part 1 of 3)
